Paper: PMC10828446
Source: Rummagene, which extracts columns of genes from supplementary tables. Genes are given as human symbols even where the study used another organism, and not in the table's order.

Column: 11357_2023_Article_933.nxml-Table_2-Gene; 11357_2023_Article_933.nxml-Table_4-Gene; 11357_2023_Article_933.nxml-Table_5-Gene; 11357_2023_Article_933.nxml-Table_6-Gene
Genes (22): ATM HNRNPM AKAP17A RB1 HNRNPH3 SRSF3 TRA2B TP53 HNRNPA0 SRSF7 HNRNPA2B1 PNISR HNRNPUL2 SRSF2 HNRNPK SRSF6 CASP7 CHEK1 HNRNPA1 HNRNPD CASP3 SRSF1
